Paper: PMC9617616 (part 2 of 3)
Gene lists read by software from the paper's tables and supplementary files (Rummagene). Names were converted to human gene symbols, whatever the organism studied; row order is not kept.

Column: ns-JN-RM-0707-22-s01.xlsx-Fig_1_AHA_vs_ANL_in_HEK_cells-Unnamed_2
Genes (1784): ACAT1, TPT1, RFC1, UPF1, ATXN10, ILF2, BTAF1, SYNCRIP, CAPZA1, SERPINH1, TOX4, SF3B1, PCBP1, PSIP1, AP1G1, GAPDH, DNM2, VPS4B, PPP6R1, NDUFA12, ANXA6, PRPF3, ATP6V1B1, ARPC1A, TPD52L2, ABHD10, HSPA4L, PMPCA, PITPNA, RPS27L, MED24, ANP32B, SLTM, TOP1, RCN2, EIF3A, DHRS7B, FERMT2, ARL6IP5, RPS3, SGTA, PIAS4, GNAL, ALDH1B1, MRPS22, DSP, UBE2I, FTSJ3, NAP1L1, PTPN13, NRDC, GAREM1, EIF5A, FSAF1, POLD1, BMS1, ILK, ATL3, POMP, DNAAF10, H1-0, PSMC1, KCTD9, PSMD10, TJP1, RAF1, CUL3, PPP1R10, JAK1, CMPK1, CNN2, POLR1B, RNPEP, SCCPDH, PHF8, RAB1A, SRSF11, WASHC5, EHD1, GDI1, CAPNS1, TCERG1, PTP4A1, RUFY1, DBR1, HADH, EIF3L, TRIM33, YWHAQ, COPS9, LARP4, NCAPD3, GBE1, MSI1, NUDCD3, PRPF6, TAGLN2, LUC7L2, ZC3H7A, RDX, FKBP1A, PTK7, PFN1, RRP1B, KHDRBS1, UBALD1, BTF3L4, DDX24, GSKIP, WDR44, SWAP70, SCRN1, NFRKB, NLGN2, LMAN1, EIF4G1, WIZ, MTCH1, TAOK2, SERBP1, TRIM28, CSDE1, MOGS, TIMM23B, PEBP1, PABPC1, BYSL, CNOT11, IRF2BP1, TERF2, ACTB, AGXT2, GNPNAT1, PUM1, YWHAB, LDHB, NAA15, ABCF2, CLPB, IQGAP1, PNMA8A, USP15, ATP1A1, NUP58, AKR7A2, SUPT6H, SNRPA, TTC27, ABRACL, DBT, MTAP, POLR2A, SRRT, DDX1, CHAF1A, CREBBP, PRDX5, PSAP, SNRPE, RAB5C, PYGL, NOP2, TMF1, VDAC1, MARK2, COX6A1, RAB7A, BPNT2, CLPTM1L, RPS15A, CDK11B, RNASEH2A, ARFIP1, ZMYM4, HLTF, RTCB, ACTR2, PDCD6, GMPS, NIBAN2, CALU, RPL36, CYC1, HNRNPF, GPKOW, RPL17, GLUD1, URB1, PSMA3, HSPD1, RBM26, TAF15, ACTA1, BSG, DOCK7, RPL35A, CKAP5, UTP18, POLDIP3, SMC3, TLN1, EMC7, EMC2, PNP, GON7, MAP4, NONO, CNOT2, EIF2B4, TP53, DNTTIP1, EIF2S3B, NDUFA10, MYEF2, PPP2R2D, IGBP1, YBX1, PRMT1, PLS3, ARF4, PHIP, PGRMC1, BZW1, HNRNPUL2, IDH2, SLC3A2, ATP6V1B2, NIPSNAP2, BCCIP, MTHFS, TELO2, STAT3, GGH, RPS14, ANAPC1, HAUS7, NOTCH1, REPS1, PGM1, MTDH, PPIL1, DNM1, ASAH1, ZNF8, PFKM, ARL1, CDKN2A, PRDX6, NCDN, NOP16, TUBG1, PPM1F, GPI, DDX6, PDHB, SCYL2, GDI2, RBM25, CDC5L, HSPA8, CACUL1, NCKAP1, CAPZA2, PSMA7, G3BP1, CACYBP, CSE1L, CBR1, MATR3, SLK, NSUN2, RSRC2, MTREX, FARS2, PSMB7, SMG5, TMX2, RPS6KA1, SLC25A13, PPP6C, IRGQ, MPP1, FUNDC1, NUP153, EPB41L2, PHPT1, TUBGCP2, SIK2, CHD1, H2BC14, CIRBP, GLOD4, VAMP3, H1-2, ACTR3, LRCH2, MTHFD1L, USP7, CCT6A, ARMCX3, HMOX2, BRD3, GSTP1, CTBP2, ELF2, AIFM1, ATP2A2, AK2, EPB41L3, HMGB1, MED25, TFAM, ADRM1, MCM2, EIF2S2, RAVER1, FOXC1, NUCLEOLIN, BANF1, EMC1, ILF3, THRAP3, NECTIN2, UGDH, UBTF, NDUFS8, MYL12A, TALDO1, SAP30BP, GTF3C4, STUB1, HDLBP, DYNLRB1, MTFR1, PHAX, SLC2A1, NUP133, IDH3A, SPTBN2, XRN2, SMC4, BZW2, PRKCSH, RRS1, DDX19A, MSN, SNAP23, DHX38, KTN1, PSMC3, GTF2B, SRPRA, BCOR, SACM1L, EP300, SLC35B2, HNRNPH2, CCDC137, NDUFS1, PSAT1, ATAD3A, SNRNP70, N4BP1, TRA2A, TUBA1A, HSP90AA1, MCM4, PATL1, NUMB, NCOA5, ARL6IP4, CLPTM1, ERC1, WDR82, EIF4H, IGF2BP1, ORC4, CLIC3, DNAJC7, GSPT1, SHPK, EEF2, IK, MRPS35, CBLL1, ELOC, CLPX, DLST, SLU7, TMEM9, NOL6, CHID1, SHQ1, ZNF689, RTKN, HNRNPL, DIAPH1, TSC22D3, MRPL45, PIP4K2C, NME2, EIF3H, ETFA, PPP1R8, MYO6, TIMM23, FARSA, MYH8, DDX54, LRRC1, APP, CNOT1, HDHD3, KPNA6, SRP68, HDHD5, DDB1, PRKRA, UBXN7, EIF4A3, RNPS1, STARD3NL, UBE2S, DLD, HSD17B11, RRM1, CUL2, CCDC117, PRP4K, PCNA, SNW1, SNX1, MECP2, CKAP2, CBX1, CSTF2, TIMM10, CNOT8, JUP, SMARCB1, GALK1, GRWD1, EFNB2, RBM4B, CYB5R3, H2BC9, GNL1, CYFIP2, GSS, CHTOP, PIK3R1, HSPA4, MIA3, PCBP2, DHX9, GRHPR, HMGB2, NMD3, COPS4, TUBA1B, MAPRE1, SLC25A5, SNAP29, FH, RTF1, MRFAP1, RACGAP1, CLINT1, SF3B3, NCKIPSD, FASTKD4, SEPTIN9, SH3PXD2B, CWC27, ATP5MF, SNX2, KIF22, ARHGDIA, NDC1, FBL, CCNB1, VIM, ATP5PF, FYTTD1, PPIE, DPH2, MGRN1, MAP1S, EIF3I, CDK8, RRP7A, LRRC47, UGGT1, CUX1, NRBF2, RBM42, EFTUD2, ITSN1, PSPH, ATP5F1C, RPS28, RARS1, RPL27, PEX19, SF3B2, GLS, ELP4, CLIC4, OSBPL11, TBC1D4, ACBD3, CAMK2G, MON2, TSLIG3B, SESN2, STK38, PPM1B, MED4, UBE2Z, RBFA, RAB35, EPB41, NASP, H2BC21, PRRC1, TRMT1L, RAD51C, MFAP1, ATF2, RPS18, PDCD6IP, WASF1, MEA1, CYCS, HTATSF1, PPP4R3B, DCUN1D5, PFDN5, RPS17, CCT5, NDUFB8, SCP2, HNRNPH3, APLP2, PRDX3, ECI1, EEF1A1, DDI2, PCM1, CTBP1, MIX23, EXOC2, STARD7, TUBB3, MRTFA, COMMD5, BTBD9, RNF114, KARS1, SPTAN1, SNRNP27, SSB, NUDCD1, CCNY, RBM3, SF3A1, PRKAR1A, STIP1, ERLIN1, GOLPH3L, SCAMP1, PSMF1, ZC3H11A, UQCRC1, EIF2S1, QKI, ZNF622, SEC22B, RBM27, GIGYF2, ANXA5, ATL2, ACTG1, CSNK2A1, SUN1, AHNAK, ZC3H13, STAU1, PA2G4, PSMA2, ARHGAP17, DIABLO, GOT1, SEC61A2, TECR, RBM22, PRPF40A, IPO11, CARS1, IP6K1, SDF2L1, GART, GET3, SPAG9, MAP3K7, KIF2A, EZR, FLNC, NEK9, IFI30, RNF214, PRKDC, METAP2, CTNND1, ARHGEF1, RBM8A, SBDS, SSBP1, COPE, EXOSC10, KIF1A, PPAN, ACTG2, ZNF281, KHSRP, RAB3GAP1, ARHGEF2, VAT1, MED20, CDC42EP2, MYBBP1A, VAMP7, DNAJA1, DHX29, HNRNPR, TBL2, MORC3, LAMB1, RTRAF, SUCLG1, SLC25A4, QDPR, CRKL, GHITM, CEBPZ, GSTZ1, NMT1, PDLIM1, GNA13, ESYT2, HINT1, TOMM34, EMC3, H2BC13, BID, VCP, NAA16, DCP2, TBK1, SAR1A, CNOT9, ERP29, TACC3, PLCB3, BAG6, HYOU1, CADM1, PRKCI, MDH1, NUP205, RAB12, NELFE, UBA2, FEN1, UQCRC2, MAP3K4, GINS2, TXNRD1, SETD1A, BCAS2, HM13, SAFB2, MRTO4, TVP23C, EPB41L1, RPS21, SHC1, CTPS1, MED18, CDC40, ARL6IP1, TUBB2B, PPP1R7, PEA15, ZNF638, NOTCH2, HIF1AN, LONP1, COQ8B, CCT7, OSBP2, SCD, ABCF1, DDX39B, TMEM263, KIF5A, PSMC5, RSU1, SQSTM1, PTPN11, ARCN1, H2BC18, PDS5B, EIF2A, HDGF, RPS16, SAMD4B, U2AF2, GLO1, ECPAS, KIF11, AAGAB, DNAJA3, SUGP2, PNN, RPL4, NXF1, BOD1, TTC4, SH3GL1, PML, MRM3, PSMA1, NUP85, ADI1, PRKAR2A, EML4, DDX56, KNOP1, CARS2, RANGAP1, MLF1, PFDN2, TRIM25, GABPA, RPUSD2, DIS3, SMCHD1, RALA, LSG1, H2BC1, HMGB3, LIN7C, CCT4, PTBP2, SRP54, PREPL, DAZAP1, TMX3, EIF3F, DDX46, PRRC2C, MSH3, NOP58, ATIC, EIF3D, TFIP11, CWC15, COX5A, CCNT1, HNRNPC, TSR2, BUB3, CFL2, ZNF598, CYFIP1, MOV10, PSMD13, WARS1, PPP5C, NUP62, EDC3, BLVRA, RSL1D1, COPS5, CDK5RAP2, CASK, TPR, ARMC1, LIG1, FUBP3, PRPS1, RAB11FIP1, PRKAA2, NUMA1, SAP18, AP2A2, XPC, EIF5A2, CRABP2, AARS2, SLC18A3, GMPPB, TOP2B, TLE3, HSPA13, SEC61B, WDR48, PDXK, PDLIM5, PACSIN2, CCDC127, HSP90AB1, SOAT1, LAP3, SF3B6, GAA, CTDNEP1, TOR1AIP1, NCAPH, SLC25A24, AK6, ARHGAP12, CEP85, BCLAF1, HDAC1, NHLRC2, RPS12, DNAJC6, IPO4, RER1, CENPF, XXYLT1, RAD23B, MYL6, OCIAD1, AK1, OAT, MAPK14, YBX3, CPEB4, ATP6AP1, KIF5C, USP9X, TARS1, DDX17, H2BC5, SCFD1, EIF2S3, SNAP47, EIF3J, PRPSAP1, PSMC2, PSMD6, AKAP8L, UBE2G2, EPHA7, DNTTIP2, PHGDH, NPEPPS, CKB, NARS1, RPS9, PGLS, ATP6V1E1, AIMP2, RPL18A, ZNF318, UBQLN2, ACTC1, PDIA3, RELCH, DDX3X, CDK19, IMPDH2, EIF3C, STAT1, SLC7A1, CPNE8, ZNHIT2, CLGN, AURKB, NAP1L4, LRRFIP1, RPL13A, VCL, AHCY, REEP5, DNAJC2, DNAJB5, EXOSC2, DBI, UBE3A, BCAP31, APPL1, TSFM, TK1, GOLGA4, MICOS13, DNAJB1, EIF3E, SRRM2, EIF3CL, ALDH18A1, ATP5MK, MAP1LC3B, SARNP, RNF113A, S100A11, DERPC, DNAJB4, COPS3, XRCC6, G3BP2, CTSL, SHMT2, TAF5L, HAUS2, COPA, CLASP1, WBP4, NUCB1, HAT1, UBE2N, TMEM43, RBM4, VPS37B, UHRF1, ERCC6L, SKP2, TTC1, CCT2, GTF2I, PCNT, CAND1, SRP14, PDHA1, PSMD12, EIF4ENIF1, RCN1, BICD2, ALDOA, RANBP2, KPNA2, LZIC, PREP, AAMP, COL18A1, DCP1A, CD99L2, BCKDK, BRD1, IARS1, BANP, ECH1, KIF4A, RAC1, GCN1, AGL, TMED2, RPN1, PRC1, PARK7, ANKRD17, AASDHPPT, MAD1L1, DNAJB6, PRRC2A, TCEA1, PSMB2, TXLNA, STK10, CAMK2B, SENP3, ACOT2, SMARCA5, SF3B4, EIF5B, NDRG1, YWHAH, PPP2R5D, STMN1, MRPL12, TOMM40, HSBP1, CDCA2, TOM1, ACAT2, CFAP36, H2BC17, ERO1A, BRD7, TSNAX, CBFB, NDUFB10, STEEP1, PEF1, PBX2, GAPVD1, CBX5, ATP5F1A, PRPF8, PITRM1, ADK, REEP3, ZFR, IRF2BPL, KIFBP, GALNT2, RPS15, ASPH, NAPA, ADH5, HP1BP3, WBP2, RPS27, CLASP2, EIF3B, EXOSC1, AKAP11, SAE1, OSBPL8, MYLK3, NUP54, PGAM1, SLAIN1, WTAP, RHOA, DDTL, SMC1A, SIN3A, PNPO, THOC1, SPTLC1, GOSR1, VTA1, RPLP0, HSPH1, MRPL49, ATP6V0A1, CTNNB1, PDIA4, OSBP, PDE12, GOSR2, HNRNPA1, ARID2, RAB1B, PTBP1, HSPBP1, TCAF1, GRSF1, PIN1, B4GAT1, SNX5, TMEM209, AP2M1, CD2BP2, XPA, UBQLN1, KDM3B, RPL23, H2BC12, LUC7L3, BPTF, SMC2, PM20D2, PI4KB, PIN4, NSFL1C, PRPF18, OSBPL9, MDH2, LARP1, PLEKHH1, STXBP3, TRAP1, HNRNPU, DLAT, CKAP4, FBXL12, H2AZ1, CALR, CFL1, WNK1, SEC23B, EDC4, DHX30, EPS15L1, TOMM22, SMARCC1, JUN, ACTA2, EWSR1, IPO9, DDX23, FKBP8, SLC25A1, PXDN, KIF5B, ACTR1A, FXR1, RPL12, HNRNPUL1, AVL9, SEC23A, HSF2, SIRPG, CCT8, IDH1, SNRPD3, WDR33, COQ5, LRRC57, MCM7, RAB2B, RIF1, AGPAT3, ALG5, LMNB2, MRPL24, HIP1R, ZNF326, HADHA, DNAJC13, POMK, GLUL, GPHN, EIF5, TSR1, SF1, ADGRL2, VAMP2, EIF3G, MCM3, MRPL51, PUDP, YARS2, AAR2, GOLPH3, RBM7, UBR4, ZCCHC8, DCXR, GIPC1, MRTFB, MTMR14, IARS2, PPP4R3A, PDCD5, MAP1LC3B2, LTV1, PITPNB, RPS19, CNN3, UBAC2, PRPF19, SEC24B, ANKS1A, DSTN, ETF1, PHF3, NOP56, RUVBL2, CHMP4B, NFU1, FUBP1, NFYA, SF3A3, FKBP4, NSF, RPS7, HSF1, CHMP5, TRIM24, PELO, ATG4B, ASS1, HSPA6, ZMYND8, HMGCS1, MKI67, CDK1, GOT2, NOP14, NPM1, GLA, ABCE1, ALYREF, YWHAZ, SERPINB6, PPM1G, SRSF1, AP3B2, DHX15, ESF1, RHEB, WIPI2, RPL19, TAX1BP1, HAX1, MTX1, MYH10, FBXL18, TST, PRPF31, BTF3, PPIH, HSP90B1, PSMC4, PAK2, IDH3B, ATXN2L, GTPBP1, MIER1, CHCHD6, RANBP1, CSNK1A1, COPS7B, MTOR, SPCS1, PCYOX1, SAFB, TCOF1, AMBRA1, GSTM2, LRPPRC, ABCF3, CEP350, RCC1, LIN9, TIGAR, MTR, MAGED1, PSME4, SNRPC, AIMP1, DEK, WASF3, STAU2, FUS, GNL3, ST13, UNC5B, TUBG2, ERP44, RNF10, GATAD2B, ABT1, PLAA, THOC3, TOP3B, ATP5F1B, NACA, COQ9, DMBX1, RAD21, TMPO, ASNS, BRD2, SRPK1, SDF4, POP7, CISD1, DDX27, MCAT, RPLP2, GLYR1, DARS1, PSMD2, AGFG1, HEBP1, SLC26A11, CTTN, PDCD4, SSRP1, EIF2B2, EXOC7, MACROH2A2, RTCA, MRPS9, TKT, PSMD1, SEC31A, RPS6KA3, ACYP1, PUS1, MCM5, TOMM70, COQ8A, TBCE, CCDC47, RBMX, SMNDC1, DDT, ADSL, IPO5, STK3, ERH, CDC42EP3, YWHAE, HMGN5, SUCO, ISOC2, FUNDC2, SND1, TIMM13, NDUFA9, GSN, RAB2A, ARPC2, NUTF2, USO1, PLIN2, HSD17B12, YTHDF2, RPL10A, ELAVL1, WDR43, MLF2, CDK9, ANGEL2, KIF2C, PWWP2A, BAX, KATNA1, SSU72, ACTN1, HNRNPD, MTA2, PSMD4, SDAD1, H2BC15, GBF1, SLC31A1, PPP4R2, CSNK2A3, ZYG11B, TES, RPL3, BAIAP2L1, ACOT7, HNRNPA2B1, GPATCH4, PHACTR4, RFC5, RPS25, TSPYL1, MYH9, BUB1B, RALB, SACK1D, SDHA, SLC12A2, WRAP53, QRSL1, PAFAH1B3, P4HB, LLPH, POR, YKT6, SREK1, CPSF2, DDX18, MPV17, SRSF9, NOSIP, MCL1, LMAN2, ESS2, SFPQ, HSPB1, UBXN1, ZC3H14, CTSD, STX12, SF3A2, POFUT1, NCAPD2, SLC25A6, ACSL3, GTF2F2, TOP2A, TFG, AP2B1, ACLY, MAP2K3, IMMT, CCDC86, ACOT1, COX4I1, UBFD1, LYPLA2, XPO1, CAPZB, TRRAP, MRPL11, DDX42, TIPRL, KCMF1, LMNA, SAV1, UBAP2L, POLE, WIPF2, EIF6, CHORDC1, DIDO1, PLK1, IPO7, RPL5, AATF, RBM12, STK26, PRDX1, H2BC11, HECTD1, TCF20, SCAND1, CELF1, POLR3D, PIP5K1A, NKAP, TSSC4, CHD4, MORF4L1, PSMA5, FADD, ARPC3, HPRT1, RPL21, TUBB4B, PRPS2, EBNA1BP2, PIP4K2A, RAD54L2, ADNP, PSME1, POLR3E, TBCEL, TATDN1, RPS3A, AMOT, E2F8, PCYT1A, KCTD12, TIMMDC1, AFDN, FAF2, EDEM3, KIF23, MPST, H2AC20, PSMD3, YLPM1, CEP170, HNRNPK, SURF4, LDHA, NOLC1, NUDC, CHD8, CCDC51, TMED10, HUWE1, SEPHS1, H2BC3, MARF1, INTS6, MAP1B, USP11, SNRPB, MGA, COPB2, FASN, RMND5A, UBQLN4, PPP2R1A, KIDINS220, ATAD3B, FLNA, ZMPSTE24, UCHL5, HIRIP3, MTG1, MACROH2A1, GTF3C2, PHB2, OGA, DIMT1, SRP9, TSEN34, PBX1, NELFA, DNMBP, NUP210, CSTF3, CDK2, TRMT1, INTS5, UBAP1, RBBP7, LTA4H, PXN, NUP107, EXOSC6, EIF3M, SUPT16H, C1QBP, TVP23B, ECE1, RBM39, HOXD13, PTOV1, ANLN, MYL12B, SRPRB, CKS2, STAG1, C19orf53, YWHAG, KANSL2, CLNS1A, ZNF24, XRCC5, CCDC85C, PSMD7, FXR2, ACIN1, CBX3, CTNNA1, PCID2, G6PD, EPRS1, ATP1B3, DYNC1I2, GNAS, RAB4A, ALDH7A1, UPF2, SRSF7, AHSA1, SSR4, CPNE3, H2BC26, SLC4A1AP, EPHB2, SUMF2, SMARCC2, BCL9, VBP1, BTN2A1, BCL10, PALM2AKAP2, GORASP2, CAMK2D, TIA1, BUB1, MTA1, ACAD9, HADHB, NUP98, BAG4, GSTK1, ABHD5, RPS24, RPL11, RBM14, KLC2, CUL1, KPNB1, METTL16, TPBG, MBD3, PABPC4, PBDC1, CAP1, ZKSCAN8, VPS35, PGK1, MRPL46, PKM, PEX14, MCTS1, API5, PGP, TARDBP, VARS1, ADAR, TUBB2A, YTHDC1, DDX20, CDC42EP1, C9orf78, PCMT1, YARS1, TCP1, CCNA2, ARFGAP1, FAM162A, NCBP1, PSME3, KLC1, NOB1, PRXL2A, SPCS2, SRRM1, LETM1, SUMO2, ESD, FKBP5, SNRNP200, RPL15, TNPO1, PPP1R15A, RPL24, MCM6, RPL10, FTH1, TUBB, UBR5, COPS2, DYNC1H1, PPA1, ARHGAP1, GNAI3, IDH3G, KIFC1, ENO1, APMAP, QNG1, DNMT1, H2BC12L, UBE2V1, UBE2V2, SON, ERLIN2, CA2, ACO1, USP5, ACTN4, HNRNPAB, LSM7, AARS1, LARS1, CHMP3, PPIB, AP3B1, ATG13, RACK1, UNC45A, DNAJB11, NUP155, EEF1D, XPO5, NAT10, RPS10, AGAP3, CHAF1B, H2AZ2, SMARCA1, SNRPB2, DACH1, CIAO2B, PIK3R3, ATP6V1H, PRKCD, PDCD10, CDC37, GTPBP4, UFD1, DMAP1, TIAL1, TTK, SMU1, SMARCA4, TNKS, ARID1A, CS, MRPS6, GANAB, BCAR1, CHD2, SUPT5H, EFNB1, SEC61A1, ISOC1, TP53BP2, GMEB2, LMNB1, SREBF2, HNRNPM, CIAO1, HACL2, PPIA, SRSF2, CDCA8, CEP97, MAPK3, MPHOSPH10, PSMD14, HDAC2, HNRNPH1, PSMC6, LRRC41, NKRF, HSD17B10, NUP93, PSMB1, UTP4, MTHFD1, NDUFAB1, MANF, DDX50, GATB, CHERP, EIF4G2, CDK11A, FAF1, PUF60, SART3, OLA1, DDX5, DOHH, EIF4A1, DSG2, CSNK2B, PI4K2A, CCT3, FLNB, MRPS2, VAPA, ARFIP2, CLTC, DCTN1, EIF2AK2, HEATR1, RPA2, COPB1, GEMIN7, CPSF6, CANX, HSPA9, RBM5, TMTC3, SH3GLB1, MAT2A, ZPR1, MIF, CDCA7L, RCC2, ENAH, ECD, COMMD8, MACF1, SPTBN1, PSMB5, DNM1L, ADPGK, GNS, PARP1, PRMT5, STX6, LSM4, LONP2, RPL13, TSC2, DUT, RPL32, SUN2, ARF1, PRPSAP2, GMNN, YTHDF3, TXLNG, GTF2F1, RAB6A, GATAD2A, PPA2, HDDC3, NAT14, DBN1, MAEA, ANXA11

Column: ns-JN-RM-0707-22-s01.xlsx-Fig_1_AHA_vs_ANL_in_HEK_cells-Unnamed_9
Genes (1694): NONO, SART1, NT5C2, RUFY1, CYB5R3, DTYMK, ADD2, PRRC2B, SLC25A6, MATR3, SRI, AGK, AKAP12, HMGB1, DHX8, PPM1A, AURKB, C1QBP, CUTA, CRKL, NHLRC2, EMD, MRI1, RALGPS2, PLAA, PDPR, MCM7, HOXA5, CUL4B, EFTUD2, CALU, CEP170, RANBP2, MTX3, HACD3, PRKAR1A, WDR44, DVL2, GPX1, SCARB2, SEC61B, PFDN2, ARK2N, CDC5L, MCM4, NUCB2, CHMP2B, NUSAP1, NXF1, ARPP19, GNG2, SAE1, KIF22, TCP11L1, PPP5C, PCNA, CCT4, HS6ST2, MMGT1, RRS1, EXOSC10, PSMB4, MCMBP, HNRNPH3, PRPF3, PKN2, DHRS3, SMARCD2, RAB21, RBM15, CDC37, FXR1, NOP58, MBD3, SNU13, NIT2, APMAP, MRPS22, SP1, TMX3, VIM, RAB5C, TBC1D10B, EIF3M, GALNT2, ACTR8, TRAP1, IGBP1, ARF5, ZNF155, TOP2B, EIF5A2, NAT10, PPP1R8, UBE2V2, STX7, FUBP1, SUN1, BCCIP, FARSA, PFN1, RAB11FIP1, SLC25A23, QKI, MYO6, EXOSC2, CTSL, SRP54, SNX5, CNDP2, HAUS2, PITPNB, PBX1, POLB, PSMC1, NAA20, LRPPRC, PAPSS1, DNAJC17, LONP1, CHPF2, TUBB4B, CAPZB, ERCC6L, GON7, THRAP3, SRSF11, RBM28, SMC2, RPS19, TMA7, FIP1L1, DNAJA2, EPHX1, FH, UBFD1, GRWD1, TGS1, ATP6V0A1, METTL13, EIF3J, DIMT1, PCBP2, HYOU1, PACS2, RBM38, CSNK2A1, FBXO30, TOP1, BLVRB, GIGYF2, COQ7, SRRM1, RECQL, EIF4EBP2, DLGAP5, GCC2, SYMPK, LONP2, ANAPC16, PACSIN2, CDC7, ZYX, VMP1, CUL5, TOM1, RNF40, UBTD2, PPIA, SMC5, ACSS3, AHSA1, VDAC3, DNM1L, ENO2, RAF1, HSBP1, CCT8, CLASP1, NFRKB, CHMP4B, PAF1, MAPK14, FAM169A, ATP6V1E1, HNRNPL, MTX1, MSI1, EIF2S1, STX8, OTUD5, ADD1, ELAVL1, TOR1A, CCDC124, DDX3Y, EPB41L2, SLC4A2, POLR2H, GPD1L, PARS2, ACTG1, TRIP11, PDCD5, RANBP3, ARL8A, MCL1, RTF1, PGP, COMT, CAPZA1, TIMM13, DNAJC11, FASN, HSPA4, CAND1, EIF5, GTPBP8, HSPD1, EIF3G, PHAF1, IMP3, HTATSF1, PPP3CA, NUDT21, GGH, DDX19A, TRUB1, IFT27, GEMIN2, ATAD2, TAOK3, EEF1B2, MKI67, TUFM, PITRM1, TCP1, FDPS, NBN, DHRS7B, HNRNPUL1, WDR82, CPT2, PSMB7, NUDT3, RPS28, GBF1, WDHD1, OCRL, LARP1, GLS, PDCD6, PABPC1, HMOX2, IGF2BP3, RPS3A, MTHFD1L, SUGP2, WDR43, DBNL, ANXA2, RAD21, CST3, AAK1, NUB1, FTO, SPCS2, MAF, AFDN, SDHA, RACK1, UBL7, NUP210, COPS5, GLDC, USP39, SRCAP, NARS1, FLAD1, PSMC4, CREBZF, PUF60, ATAD1, KARS1, CENPB, G3BP2, SCYL1, AK3, BUB1, ARHGEF1, PANK4, BCLAF1, POLR2B, CYB5R1, XAB2, PRPF19, ANLN, RYBP, FAM162A, PSMC3, PIN4, TELO2, SIRT1, HNRNPF, PSMA7, CPOX, PLCB3, GAPVD1, EZR, HEXIM1, SCNM1, JMY, RAB11FIP2, EXOC1, BUD13, RPL30, EDC4, CSTF2T, ILK, MAD2L1, CUL2, CUL3, TALDO1, HM13, TPM3, CALR, RNPS1, SSR1, RPA2, TOMM22, TIAL1, PNN, SLC1A5, TRMT1L, SCP2, PSMA1, PAIP2, GAPDH, RPL7L1, SPECC1L, EIF3F, RRAGC, EPRS1, ENDOD1, AAR2, PPHLN1, MFN2, PHB2, SCML2, PC, SUPT6H, RRM2, COPE, GAN, HSDL2, BTN2A2, RTCB, SF3B6, SREK1, NMNAT1, FCF1, STIM2, SMTN, TMPO, DCTN6, PKM, CKAP5, SMARCA2, FBXO22, MYH9, ILF2, PFKFB2, CLTA, EEF1D, SLC2A1, PTPN11, BAX, RNF121, MZT1, XPR1, RCN1, ZMPSTE24, RAP1GDS1, SWI5, SH3GL1, ADD3, AARS1, ALDOC, RPS2, TIMM10, TTK, ECPAS, CCDC9, PLIN2, LSM14B, ATAD3C, NAA35, DDX23, YWHAG, SNRNP200, CYRIB, HNRNPU, PFKL, NUCKS1, TRIP10, TYMS, UBLCP1, KHSRP, DRAP1, NAMPT, PBX3, RPL21, NCOA5, EIF4EBP1, MIX23, WDR87, KRT18, RBM4B, DNTTIP2, PICALM, LRWD1, CLPTM1, YEATS4, ATP5F1C, DDX27, WIZ, HMGN5, ANXA4, SIN3A, STAU1, EBNA1BP2, ARFIP1, ERCC4, ZPR1, SMARCB1, CDC45, VAMP2, NSUN2, DCP1A, SNX4, NPEPPS, ARID3B, NCKAP1, RFC2, AKAP13, SYNCRIP, NSF, USP9X, PCMT1, DSG2, CSE1L, DNAJB6, NAP1L4, SLC35B4, SASS6, WDR33, SEC61A1, EIF3A, ZC3H15, CCNB1, IRS4, NUDCD3, PPP2R1A, ADK, IDH3A, MTIF3, CLEC16A, TPX2, SCCPDH, NUDT19, HS2ST1, EPB41, PATL1, PRKDC, SRGAP2, KRR1, CLIP1, TXLNA, RPLP2, RNF113A, PUM1, MPRIP, OGFOD1, ATP5MK, HYPK, MAPRE1, SUZ12, NOP14, SPTBN1, GLUD1, PML, TOR1AIP2, UBA6, AATF, HMGCS1, CANX, NT5C3A, GEMIN5, DHX38, GNB1L, BMS1, EXD2, CS, IST1, PDS5B, CHD4, ERLIN1, HAUS6, IRGQ, EIF4A1, STRIP1, IQGAP1, KIAA1143, UMPS, PTGES3, PA2G4, SEC23B, UGDH, MTREX, SNRPG, RRP7A, GPX4, DHX30, SCRN1, SLC39A10, TOMM70, SCOC, HP1BP3, UPF1, UGP2, SMC4, AMFR, RAD50, SRSF9, CBR1, WNK2, SAP18, ZC3H11A, STRAP, AGL, EHD1, SERPINB6, MAP4, UTP25, SYNRG, PRDX1, TCEAL4, CSRP2, FKBP3, CPSF7, RANBP1, DBI, NDUFS1, UBR4, SDE2, TRMT10C, ESF1, API5, PIR, MRPL39, PARK7, ARL6IP1, TIMCC, ITGB1, PPP2R5D, PPP1CB, XPNPEP1, EPPK1, TRMT1, PAICS, BICD2, VPS37B, DSTN, DNAAF5, RAB1A, SRRT, OGDH, IPO5, PDXDC1, ANP32B, H1-2, GANAB, RPL24, ARFGEF1, USE1, SRSF7, NDUFS8, DDX39B, STK10, HSPBP1, UFL1, SUPT5H, CREBBP, SNW1, PRMT1, SNRPF, TMOD3, SFPQ, IWS1, HSP90AB1, CAMSAP3, PNMA8A, C11orf58, EXOC5, GTF3C3, WDR20, VCP, CSNK1A1, MID1, HNRNPM, HMGB3, JUN, STAMBP, DIP2B, VAT1, FN3KRP, RAP2C, CDIPT, EIF2S2, CYCS, MORF4L1, MCM3, COX4I1, ILF3, RMND1, NCAPH2, SRSF2, COTL1, TRIM28, NUP50, TBC1D13, RRP12, UBE2O, NRBF2, ECH1, UNC45A, UHRF1, GID8, SMC1A, COG7, AKAP9, MVB12A, ZW10, RBP1, IK, KIF1A, RDX, VAPA, PPIH, MOSPD2, NOC2L, MAT2B, CYFIP2, DCAF7, NOTCH2, NOP16, PPP1R14A, GOLM1, NFKB2, ZNF281, DOCK7, UNC119B, VTI1A, ATAD3B, PABIR2, POLR1F, DAZAP1, ARPC3, ERCC3, DDX18, SRPRA, CHMP2A, BET1, BYSL, CAP2, PMM2, EPB41L3, NKTR, ANXA7, ACOT9, ACBD6, PABPN1, UBXN1, LTA4H, PPP4R3A, ARL6IP5, CPSF6, PBX2, CBX1, IDH3B, RBM39, ADPRS, GFPT1, CHMP1A, TFG, SRSF1, TMED2, TSPYL1, CTTN, TNRC6B, CKAP2, AKR1A1, HINT3, CAPNS1, VAMP7, RBM7, DDX39A, NAPA, ESS2, ARCN1, GDPGP1, MAGT1, SLC9A6, LGALS1, KGD4, AKIRIN2, SLC25A13, GPN3, ERLIN2, SLK, EIF4A2, SH3GLB2, MSN, PTK2, GFER, TACO1, TPR, HOOK1, RIF1, OLA1, FAM3C, RSF1, SLC39A14, PYGL, STAM, GOT2, PSMC5, XPO5, CTSD, CBL, HDGF, CAPZA2, C1orf35, PPME1, GINS3, MRPL17, MEPCE, VBP1, EIF2B1, TTC1, MLF2, ACAD9, DYNC1LI1, MCM6, RPL3, MECP2, VPS26A, PGM2, SMARCA5, NELFA, NSMCE2, HGS, PYGB, RPRD2, SRP68, EMC7, PPP1R10, TUBB2B, CCDC6, CWF19L1, GTF2B, FTSJ3, IFT56, UAP1, ANKRD17, CHMP4A, CSTF3, WARS1, KDM3B, ITPR3, OPTN, SGO1, GOLT1B, SAR1B, RUVBL1, ZNF622, HUWE1, SAFB, TACC3, CHTOP, GOLGA5, GRIPAP1, HEXA, UCHL3, NUP107, NSRP1, UBE4B, ELOC, PPIL1, PSMD3, USP14, KLC1, ACIN1, PABPC4, MYEF2, IARS2, DDX46, CENPV, APIP, NUP93, PAG1, COX5A, TBC1D9B, KIF15, CNOT3, HNRNPH1, XPOT, PELO, PCYT1A, EIF3K, MPI, CTSB, CCAR1, ARAF, MYBBP1A, CENPF, TRAPPC3, PEX19, RBBP7, NKRF, CMPK1, AIP, SLC4A1AP, GRIP1, RACGAP1, EIF3C, USO1, CAST, SPAG9, NAA15, CHD1L, GLOD4, MIER1, RAB4A, RBM14, C8orf33, POLR1A, ACAP2, ACAT1, PFDN5, FLNB, ALDH6A1, ACTN1, EHD4, SF3A1, GRB2, EXOC7, UTP14A, RUVBL2, UBE2V1, CAP1, PSMD14, PRKCA, MOV10, PTPN1, CCT5, GSTM2, DEK, PDHB, MYL12B, CHAMP1, FLOT1, TMEM165, RPRD1B, NUP214, PPM1G, ACTL6A, PTGFRN, ZNF595, NAPG, HADH, CTR9, HIRIP3, SERPINB9, TMED5, TRIP13, SF3B3, GET4, H2BC26, DHX9, TARS1, KIF2C, GTF2F1, XRCC5, CLTC, MIOS, PPFIA1, ETF1, TEX264, UQCRC1, EIF4ENIF1, ESYT2, TBCA, CZIB, HNRNPA2B1, NSMCE1, DNAJC3, VAX2, NUP155, MRPL44, PREP, UBTF, HDAC1, UBA2, PSMD4, AP2A2, PLS3, CKB, MTR, COPS3, LRRFIP2, PXN, TSLIG3B, AQR, MYO1C, POLR2D, FBXO46, ANXA11, RAVER1, PFAS, BCOR, KHDRBS1, AP1G1, SLC25A11, CHMP7, TP53RK, CHMP5, CCT2, GLO1, MRE11, EIF3I, IDH1, KIF23, PYCR1, GPRC5C, NIPSNAP3A, TMEM177, SEC16A, NAE1, TUBB3, SPAST, USP5, GET3, LETM1, TMEM258, ATXN3, TUBA1B, CACTIN, OBI1, QDPR, LRRFIP1, FMR1, LARP4, ATP2A2, PIP5K1A, GATAD2A, NME1-NME2, IDE, CTNNB1, TCEA1, SLC7A2, GLUL, TRIP12, DPYSL2, WRNIP1, ATIC, NDUFS7, FUS, RNMT, DCAF13, PHIP, HIBCH, STK3, DEGS1, EIF4A3, AP2B1, HARS2, RPA3, MIEF1, STT3A, ARPC5, YAP1, PNP, RPS21, H1-0, SSR4, GPKOW, PRKCSH, RING1, BAIAP2, CD99, PSPC1, PDCD10, RBMXL1, SHMT2, UBE2K, PDCD4, MRFAP1, BRAT1, EMC2, MMUT, ISL1, COQ8A, KLC2, RPL5, NSMCE4A, POLR2G, SNAP29, NACA, DCTN1, NPM1, PLS1, RBBP6, WDR45, RFC1, FTH1, TSSC4, XIAP, MAP3K7, GPATCH4, SRPK2, UQCRFS1, RP2, GRSF1, GPI, QRICH1, SLC25A3, MAD1L1, AK2, SRSF8, SETD3, RBM27, RTCA, PSAT1, QNG1, BAZ2A, RBM3, HNRNPC, UPRT, TAOK1, PRKRIP1, DYNC1LI2, SMARCE1, TCOF1, FAM177A1, GMPS, MEAK7, CSDE1, RBM23, PPA2, M6PR, TMEM209, LIG3, USP47, ARFGEF3, RPAP3, RNF20, TTC13, GNPDA1, EIF3D, KIF5B, GNL3, MAP3K20, CETN2, ALDH9A1, TBCC, YWHAE, APOOL, HEATR1, STMN1, BNIP1, ZNF326, LSM8, SAP130, TRABD, THYN1, JPT2, ARPC2, GTF2I, DDX1, KPNA2, PGM1, BUB3, RARS1, PPIG, UCHL5, SON, PPIE, HDDC3, SUPT16H, MAP2K6, FAM91A1, LIN7C, RSU1, STIP1, NDUFAF4, SLC3A2, THEM6, U2AF2, PCNT, WRAP53, OSGEP, SNAP23, NDUFAF3, SERBP1, KIF3A, PSMC6, UBAC1, ERC1, LARP7, SAP30BP, RSRC2, TRA2A, EIF4H, STX6, PHF6, CKAP4, SND1, FUBP3, KIF11, EIF6, MTHFD1, LDHB, DARS1, PURA, CARS1, MAX, LMNA, ERP29, PARP1, AKAP8L, ASNS, PHGDH, SYNJ1, TPD52L2, NUCLEOLIN, SF3B2, INCENP, XPO1, CD2BP2, HSP90AA1, HECTD1, PRPF40A, INTS7, CCDC43, NDUFS2, SCAMP1, POR, NUDC, FASTKD5, SCFD1, PSMD7, ATP6V1F, SPG21, UBAP2L, TOX2, GCLC, HSPA8, TJP2, HNRNPH2, ARID3A, TTC27, CLPP, WDR45B, PSMG3, DHPS, MAP1B, PRKAR2A, DDX41, NASP, ACTN4, RPE, LSM4, ABCF2, ARF4, GPN1, NDC1, RPLP0, SBNO1, EIF3H, BAZ1B, CCT6A, WTAP, CSK, HSD17B10, UTP20, GTF2A1, TPT1, N4BP1, ACACA, SCYL2, TWNK, VTA1, NAA25, RPF2, SAFB2, KIF4A, SF1, NCLN, UBA1, PSMG4, DHX15, NUMA1, PSMC2, BORCS6, CRLF3, SSRP1, KIF2A, DYNC1H1, TUBG1, GNB2, CWC27, DLD, ATP6V1A, HDLBP, BRD4, NAP1L1, SARNP, DHX16, WBP11, PRDX6, FKBP1A, TPI1, VAMP3, HSPA9, GTF3C4, PPP6R1, RBM10, RPAP1, LASP1, AGPS, AIMP2, HSCB, ACTR2, GSPT2, EIF4E, SSU72, GOLGB1, RCN2, HEXB, GTF2H5, NAA30, MAPKAPK2, SEC22B, TUT1, TOMM40, TMED10, HSP90B1, NUP85, ADH5, PAK2, SEC22A, HAUS5, GIPC1, NOA1, FERMT2, ZNF768, UBR7, CCT3, HSPA4L, YLPM1, NVL, PGRMC2, FLOT2, PBRM1, EPS15L1, LAS1L, PPIL4, RPA1, RRP15, UBE2S, BACC1, GABARAPL2, VARS2, TLN1, GINS4, UBA5, TSR1, NEK7, TIMM44, RRP1B, KPNA1, RNGTT, AIMP1, GCN1, LUC7L3, AASS, RAD23B, PAK4, BCAT1, NENF, TUBB6, MRPL40, MDH1, NCBP3, ALDH1A2, SNRPC, RPL4, RTN1, PAIP1, RFC4, ZNF24, PSMA5, SRM, MIF, PPFIBP1, HADHA, SESN2, NT5C3B, RPL10, TFAM, PAK3, IPO7, UBE2N, ARHGDIA, SNX30, ACBD3, HNRNPAB, TOMM6, AMOT, PSMD6, HNRNPA3, GET1, MRPS26, GSTP1, DIAPH1, TOMM34, SPEN, RIOX2, C9orf78, PDAP1, STOML2, GDI2, SF3A3, H2BC5, WDR11, POLR2A, RTF2, ATXN10, SEC24B, RRP36, ALYREF, SNRPD2, LMBRD2, ANAPC5, PPP4C, DDX5, GATD1, PHF10, RAB7A, PMPCA, ATP2B1, CLNS1A, LMNB1, STOM, METTL14, TAF9, RBM22, NIPBL, PDIA4, DBT, HSPH1, PPID, CWC22, PHF3, HMGB2, BTAF1, NUP133, CUL1, EPB41L5, PSMD12, DRG1, HIGD1A, MDH2, DDX21, MINDY3, SGTA, PLEC, TARDBP, SMU1, RWDD1, ECHS1, ABCF1, STAU2, RBM12, ARSB, HSPA5, RRN3, LAMTOR1, KRT8, ACAT2, PGAM1, STAT1, HADHB, WAPL, BSDC1, IMMT, RNF138, TUBA1C, ETFA, GTF3C2, OGA, SNX2, GSS, SF3A2, FKBP5, SCAF8, ASMTL, MYG1, SMCHD1, CCDC97, TUBGCP3, FASTKD2, CDK6, PPIB, PSMD11, GLB1, SH3BGRL3, CSTF1, GTPBP1, BLTP3A, LIN7A, PDHA1, LUC7L2, SSBP1, CAMLG, ATP2C1, CNP, NOP10, EFHD1, TMED8, HK1, PRDX5, RHEB, DNAJA1, AHNAK, UBE2G2, RDH14, NUP58, KPNB1, PPP2CA, FDX1, ARFGAP3, RCC1, EIF2AK2, RRAS2, CHD2, DLST, NUDT5, SYVN1, VCL, CDK11A, NOP56, UQCC3, CRNKL1, RPS6, TBC1D15, SEC24A, ANXA6, PSMG2, CACYBP, RIC8A, PDCD6IP, HNRNPDL, NELFE, STX18, BCAP31, CCDC174, CEP44, GOLGA3, HSPA2, SMARCC1, COMMD10, RNF34, MAPK1, EIF4G2, DCAF12, GART, WDR3, ZFYVE1, EEFSEC, PIP4K2C, HEBP2, GDI1, AK4, TERF2IP, PPP1R2B, STX16, MCM5, HNRNPD, SNRNP70, SART3, PSEN2, IARS1, SMARCC2, FLNA, VPS28, RNF114, AGA, AFG3L2, FKBP4, REEP5, TMF1, SEC11A, FAM50A, RBM8A, EHBP1, GRHPR, SMC3, VPS33B, PRC1, MAT2A, SF3B1, EEF2, ACLY, TES, RAB1B, RPUSD2, TDRKH, ZC3H14, NMT2, IMPDH2, PACS1, ATP5F1A, G6PD, TMED9, RHOC, RELA, SLAIN1, OTULIN, TFIP11, ATXN2L, SLC25A5, DDB1, AIFM1, NIPSNAP2, SUMF2, RAB3GAP2, CCDC93, BAZ1A, ACOT7, ENAH, CNN3, VPS35, MSH6, ECHDC1, LEO1, YARS1, RBM26, GLYR1, MICOS10, CENPU, STX5, ALDH18A1, PSMD13, MRPL46, BCAS3, SNF8, SNX6, TXNL1, PDCL3, NCAPH, UPF3B, POFUT1, RHOA, SENP1, ARID1A, WASF2, USP36, DSP, RPL36, RPL29, TCERG1, SAMD4B, ATP1A1, ATP5PO, YWHAH, PDCL, TAF6L, EIF3E, EEF1A1, PRPF8, RAB13, TAGLN2, GCSH, ARF3, IPO9, SORT1, C5orf15, XRN2, CEP41, MACF1, GTF3C1, PLIN3, PDLIM5, HDGFL2, DRG2, DDX47, CHAF1B, GTF3C5, LIMD1, COPB2, UTRN, PRPF31, CDC42EP4, MCM2, ASPH, NIF3L1, FXR2, ARFIP2, GTPBP4, FNTA, FSTL1, KTN1, CALD1, ACAA2, PRRC2C, TOP2A, BTF3, NUP153, PPP4R2, RADX, EIF5B, VIRMA, CLIC4, HAT1, PES1, SDCBP, PEF1, ST13, UQCRH, CLINT1, C18orf21, MESD, DNAJC7, ANK3, PITHD1, CHD1, LSR, EPS15, RRBP1, DDX6, STK4, METTL25B, TM9SF2, ATP6V1C1, STXBP1, SACM1L, MRPS6, DDX56, VPS52, TOMM7, ALDH1L2, STAG2, ENO1, YME1L1, SFXN1, STRN4, UTP6, PCM1, INTS13, TSNAX, EIF4G1, UBE2T, METAP2, EIF3B, HS1BP3, UGGT1, GSTK1, AHCY, CDC123, ZMYM3, FOXC1, PHF14, MIS18A, PRPF6, SPTLC1, PUM2, DBN1, LMAN2L, VAPB, METTL3, EWSR1, POLE3
